Gene lists read by software from the paper's tables and supplementary files (Rummagene). Names were converted to human gene symbols, whatever the organism studied; row order is not kept.

Genes (1237): A1CF, AAGAB, AAK1, ABCC4, ABHD18, ABHD3, ABI1, ABLIM2, ABLIM3, ABTB2, ACACA, ACACB, ACADM, ACADVL, ACAT1, ACOX1, ACOX2, ACSS1, ACTN1, ACTR3, ACVR1, ACVR1B, ACVR2B, ADAM22, ADAM28, ADAM9, ADAMTS19, ADAMTS6, ADAMTSL3, ADARB2, ADCY1, ADCY3, ADD1, ADGRA2, ADGRE5, ADGRF1, ADGRL4, ADIRF, ADNP, ADORA1, AEBP2, AFAP1L2, AFF1, AGAP1, AGO2, AHCYL2, AIF1L, AJAP1, AK9, AKAP19, ALDH1A1, ALS2CL, AMY2B, ANK2, ANKAR, ANKRD10, ANKRD13A, ANKRD13C, ANKRD26, ANKS1B, ANO3, ANO6, ANP32A, ANTXR1, ANXA2, AOAH, AOX1, AP1B1, AP1G1, APBB1IP, APOO, APPBP2, AQP6, AR, ARAP1, ARAP2, ARAP3, AREL1, ARF6, ARFGEF1, ARFGEF3, ARHGAP15, ARHGAP23, ARHGAP25, ARHGAP28, ARHGAP31, ARHGAP44, ARHGAP5, ARHGEF10, ARHGEF12, ARHGEF26, ARHGEF37, ARID1B, ARID3A, ARID4A, ARID5B, ARL13B, ARL5C, ARMC2, ARRDC4, ARV1, ASAP1, ASB3, ASCC1, ASIP, ASPA, ASRGL1, ATF6, ATG10, ATP10D, ATP2A2, ATP2B1, ATP7A, ATP9A, ATP9B, ATRN, ATRNL1, ATXN2, ATXN7, ATXN7L1, AVPI1, AXDND1, AZGP1, B2M, B4GALNT2, B4GALT1, B4GALT5, BABAM2, BANP, BBOF1, BCAM, BCAP29, BCAS3, BCL11B, BCL2L1, BCL2L2-PABPN1, BCL9, BDH1, BEND7, BHLHE40, BICRAL, BMP7, BMPER, BMPR2, BRAF, BRD4, BRI3, BRINP3, BTAF1, BTC, BTG2, BTNL9, C1orf21, C2orf68, C3orf52, CAB39L, CABP1, CACHD1, CACNA1D, CADPS2, CALB1, CAMK4, CAMTA1, CAND1, CARD11, CASP9, CAT, CBR4, CCDC12, CCDC125, CCDC60, CCDC68, CCDC85A, CCDC91, CCNI, CCNK, CCNL1, CD247, CD47, CDC27, CDC42EP3, CDH12, CDH20, CDK17, CDK18, CDKL1, CDR2, CDS1, CDYL2, CEMIP, CEP128, CEP70, CERS6, CFAP69, CFH, CFTR, CHD3, CHD7, CHDH, CHGB, CHSY1, CLCN3, CLDN1, CLDN11, CLINT1, CLIP1, CMSS1, CMTM8, CNTLN, CNTNAP2, CNTNAP5, COA1, COBL, COG5, COL19A1, COL23A1, COL24A1, COL25A1, COMMD10, COMT, CORO2B, COX10, COX7A2L, CPAMD8, CPEB2, CPED1, CPNE4, CPVL, CR1, CRADD, CRB2, CREB1, CRHBP, CRISPLD2, CRLF3, CRTC3, CRY1, CRYAB, CRYBG1, CS, CSGALNACT1, CSMD1, CSNK1A1, CTNNAL1, CTNNBIP1, CTSH, CUEDC1, CUL5, CWF19L2, CYB5A, CYB5B, CYP3A5, CYSTM1, CYTH3, CYTIP, D2HGDH, DAAM2, DACH2, DAPK2, DCAF1, DCBLD2, DCC, DCN, DCP1A, DCPS, DCTN4, DEF6, DENND4A, DENND6A, DEPDC1B, DESI1, DGKG, DGKI, DHX9, DIAPH1, DIO1, DIP2B, DIXDC1, DLG5, DLGAP2, DMRT2, DNAH11, DNAH9, DNAJB6, DNAJC16, DNAJC6, DNER, DOCK2, DOCK9, DONSON, DPP6, DPYSL2, DSG2, DST, DTNBP1, DUSP9, DYNC1I1, DYNC2H1, DYSF, DZIP1, ECHDC2, EDARADD, EFCAB14, EFEMP1, EFNB2, EFR3B, EGFL7, EHD3, EIF2AK3, EIF3M, ELF3, ELL2, ELOVL6, ELP3, ELP4, EMID1, EML1, EML6, EMX1, EMX2, ENAH, ENOSF1, ENOX2, ENPP3, ENTPD5, EPC1, EPC2, EPCAM, EPHX2, EPN1, EPS15, ERG, ERI3, ERICH1, ERMP1, ERO1A, ESF1, ESYT2, ETV6, EVL, EXOSC7, EYA2, EYA3, EZR, F3, F5, FA2H, FAF1, FAM135A, FAM13C, FAM168A, FAM169A, FAM184B, FAM185A, FAM193A, FAM20B, FAM227B, FAM81A, FAM89A, FAR2, FASTKD1, FAT4, FBXL17, FBXL3, FBXL4, FBXO11, FBXO28, FBXW11, FBXW7, FECH, FEM1B, FER, FERMT2, FEZ2, FGD5, FGD6, FGF1, FGFR1, FHIP1A, FILIP1, FLRT2, FLT1, FLYWCH1, FMN1, FMNL3, FN3K, FNIP2, FOSL2, FOXK2, FPGT-TNNI3K, FUBP3, FXR1, FXYD4, FYB1, GAB2, GABRA2, GABRB1, GABRE, GAK, GALK2, GALNT11, GALNT2, GALNT7, GAS2, GBE1, GBF1, GCH1, GCLC, GFOD1, GLCE, GLYATL2, GMDS, GMPR, GNA14, GNG7, GNGT1, GOLIM4, GOLPH3, GON4L, GOSR2, GPC4, GPCPD1, GPD1L, GPR160, GPRC5B, GRAMD2B, GRAPL, GRIA3, GRIK1, GRK2, GRK3, GRM5, GRM7, GRM8, GSAP, GSE1, GSN, HAAO, HACD2, HADHB, HAO2, HCAR2, HDAC7, HDHD3, HECTD1, HECW2, HEG1, HEPACAM2, HES1, HFM1, HGSNAT, HHLA2, HIF1A, HIF3A, HIP1R, HKDC1, HLF, HMGCS1, HNRNPC, HNRNPLL, HOMER1, HOOK2, HOOK3, HOXD10, HPCAL1, HPGD, HPS5, HPSE, HS3ST3A1, HS3ST3B1, HS3ST4, HS6ST1, HS6ST3, HSD17B12, HSFY2, HTRA1, HUNK, IDH1, IFIT5, IFITM10, IFRD1, IFT140, IFT74, IGFBP2, IGFBP4, IKZF2, IL17RD, IL1RAPL2, ILDR2, IMPA2, INPP5D, INPP5J, INTS6, INVS, IQCK, IQSEC2, IRAG1, IRAK3, IRS1, ITGA4, ITK, ITM2B, ITPK1, ITPR2, IYD, JADE1, JADE3, JAK2, JHY, JMY, KATNAL2, KBTBD12, KCNAB1, KCNAB2, KCNC3, KCNC4, KCNH6, KCNJ6, KCNK13, KCNMB4, KCNQ1, KCNT2, KCTD7, KDM5B, KDR, KIAA0232, KIAA1328, KIAA1671, KIF1B, KIRREL3, KIT, KIZ, KLF2, KLHL23, KLHL3, KLHL42, KLRD1, KMT2C, KSR1, KYAT1, L2HGDH, L3MBTL3, LAMA3, LAMC1, LATS2, LCLAT1, LDB3, LDLR, LEF1, LENG8, LEPR, LEPROT, LHFPL3, LIMK2, LIMS3, LIN7A, LIPA, LIPH, LMBRD2, LMOD1, LMX1B, LPA, LPIN2, LRFN5, LRIG2, LRP11, LRP2BP, LRP6, LRRC1, LRRC2, LRRC7, LRRFIP1, LRRFIP2, LRRN2, LY86, LYN, LYPD6, LYPD6B, MAGI2, MAL2, MAML2, MAN2A1, MAP1B, MAP3K12, MAP3K21, MAP4K4, MAP6, MAPK10, MAPK14, MAPKAPK2, MAPRE2, MARK4, MATR3, MB21D2, MBOAT1, MBP, MCPH1, MCTP1, ME1, MECP2, MED27, MED4, MERTK, METTL16, MFAP3, MFSD12, MFSD6, MGAM, MGAT4C, MGST1, MIB1, MICAL3, MID1, MIDN, MINDY2, MKLN1, MMP13, MMP24OS, MREG, MRPL19, MSANTD2, MSN, MT1G, MTCL2, MTDH, MTHFD1L, MTHFR, MTOR, MTUS1, MTX2, MVB12B, MYH10, MYH11, MYH14, MYLIP, MYO1F, MYO3A, MYO5C, MYO6, MYOM1, NAA35, NAIP, NALCN, NAP1L4, NAPEPLD, NASP, NBDY, NBEAL1, NBPF10, NBPF15, NBPF20, NBPF26, NCOA1, NCOA2, NCOA3, NCOR1, NDNF, NDRG1, NECAB1, NEGR1, NEK1, NEXMIF, NEXN, NF2, NFIC, NFX1, NGEF, NGLY1, NHEJ1, NHLRC2, NIPAL1, NKD1, NKTR, NOSTRIN, NOTCH3, NOTCH4, NPC1, NPEPPS, NPHS2, NPIPB11, NPIPB5, NPLOC4, NPTN, NR4A1, NR4A2, NR4A3, NRCAM, NRDC, NRG2, NSD1, NSD3, NTRK1, NTRK3, NUP155, NUP214, NXNL2, NXPH2, OBSCN, OCLN, ODF2L, OGDH, OGFRL1, OPRM1, OTUD7A, OXSR1, P2RY8, P4HA1, PAK4, PALS1, PAN3, PAPPA, PAPPA2, PAPSS1, PAPSS2, PARD6G, PARVA, PAX3, PCDH7, PCDHA1, PCGF5, PCMTD1, PCMTD2, PCOLCE2, PCSK7, PDE3A, PDE3B, PDE4B, PDE4DIP, PDE5A, PDIA5, PDLIM2, PDPK1, PDXK, PDZRN4, PEAK1, PEBP4, PECAM1, PELI2, PER1, PEX7, PFKFB3, PFKP, PGAP1, PHACTR4, PHF20, PHF21A, PHIP, PHKB, PHLDB2, PID1, PIEZO1, PIEZO2, PIGU, PIK3C2B, PIK3CA, PIK3R3, PIK3R5, PILRB, PISD, PITPNB, PITPNM2, PKM, PLA2G12A, PLA2G4C, PLAT, PLCXD3, PLCZ1, PLD1, PLEKHA2, PLEKHA6, PLEKHA8, PLEKHB2, PLIN5, PLOD2, PLS1, PLXNA2, POLD3, POLR2A, POU2F2, PPARD, PPFIA4, PPFIBP2, PPHLN1, PPM1B, PPM1K, PPP1CB, PPP1R12B, PPP2R2B, PPP2R5E, PPP3CC, PPP4R3A, PPP5C, PPTC7, PRDM5, PREX1, PREX2, PRKAG2, PRKAR1A, PRKAR2B, PRKCB, PRKD2, PRMT9, PRPF38B, PRPS2, PRR16, PRSS50, PRTG, PSEN1, PSME4, PSMG4, PTER, PTGDS, PTGFR, PTHLH, PTP4A2, PTPN14, PTPRB, PTPRC, PTPRO, PTPRR, PYY, QTMAN, R3HDML, RAB10, RAB18, RAB1A, RAB31, RAB40B, RAB40C, RACGAP1, RAD50, RAD51B, RAD54L2, RALBP1, RALGAPA1, RAP2C, RAPGEF3, RAPGEF6, RASA4B, RASAL1, RASGEF1B, RASGRP3, RASSF8, RB1, RBFOX2, RBM4, RBM47, RCN1, RDH10, RDX, REL, REPS1, REV1, RFX3, RGPD1, RGPD2, RGPD3, RGPD4, RGS12, RGS17, RGS7, RHCG, RHOA, RHOQ, RHOT1, RHPN2, RIDA, RIPOR1, RIPOR2, RMDN1, RNF114, RNF144A, RNF144B, RNF145, RNF169, RNF19A, RNF212B, RNGTT, RNPC3, ROR2, RPRD2, RPS6KA2, RPS6KA5, RRAGD, RRBP1, RREB1, RSU1, RTN3, RTN4, RUNDC3B, RUNX1T1, RXFP1, RYBP, RYR3, SACK1B, SAFB2, SALL3, SAMD4B, SBSPON, SCAI, SCD5, SCMH1, SCNN1B, SCNN1G, SDC2, SEC14L1, SEC23B, SELENOI, SERGEF, SERINC5, SERPINF2, SERPINI2, SESTD1, SETBP1, SETD3, SEZ6L, SFXN1, SGCD, SGK1, SGSM2, SH2D3C, SH3BGRL2, SH3BP5, SH3RF3, SH3TC1, SHANK3, SHC3, SHISA6, SIL1, SIMC1, SINHCAF, SLC11A2, SLC12A2, SLC12A3, SLC16A4, SLC19A3, SLC20A1, SLC22A11, SLC22A3, SLC22A7, SLC23A2, SLC24A3, SLC25A27, SLC25A29, SLC26A4, SLC2A11, SLC2A13, SLC30A8, SLC35B4, SLC35D1, SLC35D4, SLC35F4, SLC38A1, SLC39A10, SLC39A14, SLC3A1, SLC44A1, SLC4A1, SLC4A7, SLC5A10, SLC5A11, SLC6A12, SLC6A6, SLC7A1, SLC7A2, SLC7A6, SLC7A8, SLC7A9, SLC9A2, SLCO2A1, SLCO4C1, SLF2, SLK, SMAD3, SMARCA2, SMARCC1, SMCHD1, SMIM8, SMOC1, SMTNL2, SMYD3, SNCA, SNRK, SNRPN, SNTB2, SNTG1, SNX2, SNX25, SNX29, SNX8, SNX9, SORCS2, SORD, SORT1, SOX6, SP100, SPARCL1, SPATA6, SPATS2, SPIN1, SPOCK2, SPOPL, SPPL2A, SRGAP3, SRPK1, SRPX2, SSH1, ST18, ST3GAL4, ST6GALNAC5, STAC, STAM, STAM2, STAP1, STARD13, STAT4, STEAP1B, STIM2, STK10, STK17A, STK24, STK32A, STN1, STON2, STPG2, STPG4, STRN, STUM, STX5, STXBP3, STXBP5, SULF1, SULF2, SULT1C4, SUSD6, SUZ12, SVEP1, SVOPL, SYAP1, SYNDIG1, SYNE2, SYNJ2, SYNPO2, SYT17, SYTL4, TAF4B, TANGO2, TBC1D16, TBC1D32, TBC1D3D, TBC1D9, TBL1X, TBXAS1, TC2N, TCF24, TCF25, TCF7L2, TCHP, TCP11L1, TDRD3, TEK, TERF2IP, TET2, TET3, TFAP2A, TFB1M, TFDP1, TFEC, TFRC, TGFBR1, TGFBR2, THEMIS, THOC2, TIAM1, TIMP2, TJP2, TLDC2, TLE1, TLE4, TLK1, TLL1, TM9SF4, TMC1, TMCC3, TMEM131L, TMEM150C, TMEM178A, TMEM184C, TMEM192, TMEM207, TMEM266, TMEM38A, TMEM38B, TMEM45B, TMEM87A, TMOD1, TMOD2, TMOD3, TMTC2, TNFRSF10B, TNNT2, TNPO3, TNRC18, TNS2, TOB1, TOM1L1, TOP1, TPK1, TRA2A, TRAF5, TRAK1, TRAM2, TRAPPC10, TRIM24, TRIM50, TRIM56, TRPC6, TRPM6, TRPM7, TSC22D3, TSHZ1, TSPAN12, TSPAN2, TSPAN8, TSPAN9, TSPEAR, TTC1, TTC14, TTC19, TTC3, TTC7A, TUBGCP2, TULP3, TULP4, TUSC3, TVP23C-CDRT4, TWSG1, TXNRD1, TYRO3, TYW1B, U2SURP, UBAP1, UBAP2, UBE2D2, UBE2R2, UBR3, UGT2A3, UHMK1, ULK4, UMODL1, UNC13B, UNC13C, UPF3A, UQCRH, USO1, USP2, USP37, USP43, USP46, VAT1L, VAV2, VDR, VEGFA, VEPH1, VEZT, VMP1, VPS37B, VRK2, VTI1A, VWA8, WASF2, WASHC3, WASL, WBP1L, WDPCP, WDR13, WDR26, WDR44, WDR45, WDR49, WDSUB1, WIPF2, WIPF3, WNT3, WT1, WWC1, WWP2, XAF1, XIAP, XKR4, XPA, XRCC5, XRCC6, YWHAQ, ZBTB1, ZBTB35, ZBTB4, ZBTB7C, ZDHHC3, ZDHHC6, ZFP64, ZFYVE16, ZFYVE9, ZGPAT, ZHX2, ZMAT1, ZMPSTE24, ZMYM2, ZMYM4, ZMYND8, ZNF10, ZNF121, ZNF135, ZNF141, ZNF208, ZNF250, ZNF277, ZNF395, ZNF431, ZNF438, ZNF44, ZNF493, ZNF496, ZNF516, ZNF518A, ZNF521, ZNF544, ZNF559, ZNF609, ZNF704, ZNF710, ZNF804A, ZNF83, ZNF846, ZNRF1, ZNRF2, ZYG11A
Column: jci-135-155191-s209.xlsx-data_frame-Gene_symbol

Genes (1217): A1CF, AAGAB, AAK1, ABCC4, ABHD18, ABHD3, ABI1, ABLIM2, ABLIM3, ABTB2, ACACB, ACADM, ACADVL, ACAT1, ACOX1, ACOX2, ACSS1, ACTN1, ACTR3, ACVR1, ACVR1B, ACVR2B, ADAM22, ADAM28, ADAM9, ADAMTS19, ADAMTS6, ADAMTSL3, ADARB2, ADCY1, ADCY3, ADD1, ADGRA2, ADGRE5, ADGRF1, ADGRL4, ADIRF, ADNP, ADORA1, AEBP2, AFAP1L2, AFF1, AGAP1, AGO2, AHCYL2, AIF1L, AJAP1, AK9, AKAP19, ALDH1A1, ALS2CL, AMY2B, ANK2, ANKAR, ANKRD10, ANKRD13A, ANKRD13C, ANKRD26, ANKS1B, ANO3, ANO6, ANP32A, ANTXR1, ANXA2, AOAH, AOX1, AP1B1, AP1G1, APBB1IP, APOO, APPBP2, AQP6, AR, ARAP1, ARAP2, ARAP3, AREL1, ARF6, ARFGEF1, ARFGEF3, ARHGAP15, ARHGAP23, ARHGAP25, ARHGAP28, ARHGAP31, ARHGAP44, ARHGAP5, ARHGEF10, ARHGEF12, ARHGEF37, ARID1B, ARID3A, ARID4A, ARID5B, ARL13B, ARL5C, ARMC2, ARRDC4, ARV1, ASAP1, ASCC1, ASIP, ASPA, ASRGL1, ATF6, ATG10, ATP10D, ATP2A2, ATP2B1, ATP7A, ATP9A, ATP9B, ATRN, ATRNL1, ATXN2, ATXN7L1, AVPI1, AXDND1, AZGP1, B2M, B4GALNT2, B4GALT1, B4GALT5, BABAM2, BANP, BBOF1, BCAM, BCAP29, BCAS3, BCL11B, BCL2L1, BCL2L2-PABPN1, BCL9, BEND7, BHLHE40, BICRAL, BMP7, BMPER, BMPR2, BRAF, BRD4, BRI3, BRINP3, BTAF1, BTC, BTG2, BTNL9, C1orf21, C2orf68, C3orf52, CAB39L, CABP1, CACHD1, CACNA1D, CADPS2, CALB1, CAMK4, CAMTA1, CAND1, CARD11, CASP9, CAT, CBR4, CCDC12, CCDC60, CCDC68, CCDC85A, CCDC91, CCNI, CCNK, CCNL1, CD247, CD47, CDC27, CDC42EP3, CDH12, CDH20, CDK17, CDK18, CDKL1, CDR2, CDS1, CDYL2, CEMIP, CEP128, CEP70, CERS6, CFAP69, CFH, CFTR, CHD3, CHD7, CHDH, CHGB, CHSY1, CLCN3, CLDN1, CLDN11, CLINT1, CLIP1, CMSS1, CMTM8, CNTLN, CNTNAP5, COA1, COBL, COG5, COL19A1, COL23A1, COL24A1, COL25A1, COMMD10, COMT, CORO2B, COX10, COX7A2L, CPAMD8, CPEB2, CPED1, CPNE4, CPVL, CR1, CRADD, CRB2, CREB1, CRHBP, CRISPLD2, CRLF3, CRTC3, CRY1, CRYAB, CRYBG1, CS, CSGALNACT1, CSMD1, CSNK1A1, CTNNAL1, CTNNBIP1, CTSH, CUEDC1, CUL5, CWF19L2, CYB5A, CYB5B, CYP3A5, CYSTM1, CYTH3, CYTIP, D2HGDH, DAAM2, DACH2, DAPK2, DCAF1, DCBLD2, DCC, DCN, DCP1A, DCPS, DCTN4, DEF6, DENND4A, DENND6A, DEPDC1B, DESI1, DGKG, DGKI, DHX9, DIAPH1, DIO1, DIP2B, DIXDC1, DLGAP2, DMRT2, DNAH11, DNAH9, DNAJB6, DNAJC16, DNAJC6, DNER, DOCK2, DOCK9, DONSON, DPP6, DPYSL2, DSG2, DST, DTNBP1, DUSP9, DYNC1I1, DYNC2H1, DYSF, DZIP1, ECHDC2, EDARADD, EFCAB14, EFEMP1, EFNB2, EFR3B, EGFL7, EHD3, EIF2AK3, EIF3M, ELF3, ELL2, ELOVL6, ELP3, ELP4, EMID1, EML1, EML6, EMX1, EMX2, ENAH, ENOSF1, ENOX2, ENPP3, ENTPD5, EPC1, EPC2, EPCAM, EPHX2, EPN1, EPS15, ERG, ERI3, ERICH1, ERMP1, ERO1A, ESF1, ESYT2, ETV6, EVL, EXOSC7, EYA2, EYA3, EZR, F3, F5, FA2H, FAF1, FAM135A, FAM13C, FAM168A, FAM169A, FAM184B, FAM185A, FAM193A, FAM20B, FAM227B, FAM81A, FAM89A, FAR2, FASTKD1, FAT4, FBXL17, FBXL3, FBXL4, FBXO11, FBXO28, FBXW11, FBXW7, FECH, FEM1B, FER, FERMT2, FEZ2, FGD5, FGD6, FGF1, FGFR1, FHIP1A, FILIP1, FLRT2, FLT1, FLYWCH1, FMN1, FMNL3, FN3K, FNIP2, FOSL2, FOXK2, FPGT-TNNI3K, FUBP3, FXR1, FXYD4, FYB1, GAB2, GABRA2, GABRB1, GABRE, GAK, GALK2, GALNT11, GALNT2, GALNT7, GAS2, GBE1, GBF1, GCH1, GCLC, GFOD1, GLCE, GLYATL2, GMDS, GMPR, GNA14, GNG7, GNGT1, GOLIM4, GOLPH3, GON4L, GOSR2, GPC4, GPCPD1, GPD1L, GPR160, GPRC5B, GRAMD2B, GRAPL, GRIA3, GRIK1, GRK2, GRK3, GRM5, GRM7, GRM8, GSAP, GSE1, GSN, HAAO, HACD2, HADHB, HAO2, HCAR2, HDAC7, HDHD3, HECTD1, HECW2, HEG1, HEPACAM2, HES1, HFM1, HGSNAT, HHLA2, HIF1A, HIF3A, HIP1R, HKDC1, HLF, HMGCS1, HNRNPC, HNRNPLL, HOMER1, HOOK2, HOOK3, HOXD10, HPCAL1, HPGD, HPS5, HPSE, HS3ST3A1, HS3ST3B1, HS3ST4, HS6ST1, HS6ST3, HSD17B12, HSFY2, HTRA1, HUNK, IDH1, IFIT5, IFITM10, IFRD1, IFT140, IFT74, IGFBP2, IGFBP4, IKZF2, IL17RD, IL1RAPL2, ILDR2, IMPA2, INPP5D, INPP5J, INTS6, INVS, IQCK, IQSEC2, IRAG1, IRAK3, IRS1, ITGA4, ITK, ITM2B, ITPR2, IYD, JADE1, JADE3, JAK2, JHY, JMY, KATNAL2, KBTBD12, KCNAB1, KCNAB2, KCNC3, KCNC4, KCNH6, KCNJ6, KCNK13, KCNMB4, KCNQ1, KCNT2, KCTD7, KDM5B, KDR, KIAA0232, KIAA1328, KIAA1671, KIF1B, KIRREL3, KIT, KIZ, KLF2, KLHL3, KLHL42, KLRD1, KMT2C, KSR1, KYAT1, L2HGDH, L3MBTL3, LAMA3, LAMC1, LATS2, LCLAT1, LDB3, LDLR, LEF1, LEPR, LEPROT, LHFPL3, LIMK2, LIMS3, LIN7A, LIPA, LIPH, LMBRD2, LMOD1, LMX1B, LPA, LPIN2, LRFN5, LRIG2, LRP11, LRP2BP, LRP6, LRRC1, LRRC2, LRRC7, LRRFIP1, LRRFIP2, LRRN2, LY86, LYN, LYPD6, LYPD6B, MAGI2, MAL2, MAML2, MAN2A1, MAP1B, MAP3K12, MAP3K21, MAP4K4, MAP6, MAPK10, MAPK14, MAPKAPK2, MAPRE2, MARK4, MATR3, MB21D2, MBOAT1, MBP, MCPH1, MCTP1, ME1, MECP2, MED27, MED4, MERTK, METTL16, MFAP3, MFSD12, MFSD6, MGAM, MGAT4C, MGST1, MIB1, MICAL3, MID1, MIDN, MINDY2, MKLN1, MMP13, MMP24OS, MREG, MRPL19, MSANTD2, MSN, MT1G, MTCL2, MTDH, MTHFD1L, MTHFR, MTOR, MTUS1, MTX2, MVB12B, MYH10, MYH14, MYLIP, MYO1F, MYO3A, MYO5C, MYO6, MYOM1, NAA35, NALCN, NAP1L4, NAPEPLD, NASP, NBDY, NBEAL1, NBPF10, NBPF15, NBPF20, NBPF26, NCOA1, NCOA2, NCOA3, NCOR1, NDNF, NDRG1, NECAB1, NEGR1, NEK1, NEXMIF, NEXN, NF2, NFIC, NFX1, NGEF, NGLY1, NHEJ1, NHLRC2, NIPAL1, NKD1, NKTR, NOTCH3, NPC1, NPEPPS, NPHS2, NPIPB11, NPIPB5, NPLOC4, NPTN, NR4A1, NR4A2, NR4A3, NRCAM, NRDC, NRG2, NSD1, NSD3, NTRK1, NTRK3, NUP155, NUP214, NXNL2, NXPH2, OBSCN, ODF2L, OGDH, OGFRL1, OPRM1, OTUD7A, OXSR1, P2RY8, P4HA1, PAK4, PALS1, PAN3, PAPPA, PAPPA2, PAPSS1, PAPSS2, PARD6G, PARVA, PAX3, PCDH7, PCDHA1, PCGF5, PCMTD1, PCMTD2, PCOLCE2, PCSK7, PDE3A, PDE3B, PDE4B, PDE4DIP, PDE5A, PDIA5, PDLIM2, PDPK1, PDXK, PDZRN4, PEAK1, PEBP4, PECAM1, PELI2, PER1, PEX7, PFKFB3, PFKP, PGAP1, PHACTR4, PHF20, PHF21A, PHIP, PHKB, PHLDB2, PID1, PIEZO1, PIEZO2, PIGU, PIK3C2B, PIK3CA, PIK3R3, PIK3R5, PILRB, PISD, PITPNB, PITPNM2, PKM, PLA2G12A, PLA2G4C, PLAT, PLCXD3, PLCZ1, PLD1, PLEKHA2, PLEKHA6, PLEKHA8, PLEKHB2, PLIN5, PLOD2, PLS1, PLXNA2, POLD3, POLR2A, POU2F2, PPARD, PPFIA4, PPFIBP2, PPHLN1, PPM1B, PPM1K, PPP1CB, PPP1R12B, PPP2R2B, PPP2R5E, PPP3CC, PPP4R3A, PPP5C, PPTC7, PRDM5, PREX1, PREX2, PRKAG2, PRKAR1A, PRKAR2B, PRKCB, PRKD2, PRMT9, PRPF38B, PRPS2, PRR16, PRSS50, PRTG, PSEN1, PSME4, PSMG4, PTER, PTGDS, PTGFR, PTHLH, PTP4A2, PTPN14, PTPRB, PTPRO, PTPRR, PYY, QTMAN, R3HDML, RAB10, RAB18, RAB1A, RAB31, RAB40B, RAB40C, RACGAP1, RAD50, RAD51B, RAD54L2, RALBP1, RALGAPA1, RAP2C, RAPGEF3, RAPGEF6, RASA4B, RASAL1, RASGEF1B, RASGRP3, RASSF8, RB1, RBFOX2, RBM4, RBM47, RCN1, RDH10, RDX, REL, REPS1, REV1, RFX3, RGPD1, RGPD2, RGPD3, RGPD4, RGS12, RGS17, RGS7, RHCG, RHOA, RHOQ, RHOT1, RHPN2, RIDA, RIPOR1, RIPOR2, RMDN1, RNF114, RNF144A, RNF144B, RNF145, RNF169, RNF19A, RNF212B, RNGTT, RNPC3, ROR2, RPRD2, RPS6KA2, RPS6KA5, RRAGD, RRBP1, RREB1, RSU1, RTN3, RTN4, RUNDC3B, RUNX1T1, RXFP1, RYBP, RYR3, SACK1B, SAFB2, SAMD4B, SBSPON, SCAI, SCD5, SCMH1, SCNN1B, SCNN1G, SDC2, SEC14L1, SEC23B, SELENOI, SERGEF, SERINC5, SERPINF2, SERPINI2, SESTD1, SETBP1, SETD3, SEZ6L, SFXN1, SGCD, SGK1, SGSM2, SH2D3C, SH3BGRL2, SH3BP5, SH3RF3, SH3TC1, SHANK3, SHC3, SHISA6, SIL1, SIMC1, SINHCAF, SLC11A2, SLC12A2, SLC12A3, SLC16A4, SLC19A3, SLC20A1, SLC22A11, SLC22A3, SLC22A7, SLC23A2, SLC24A3, SLC25A27, SLC25A29, SLC26A4, SLC2A11, SLC2A13, SLC30A8, SLC35B4, SLC35D1, SLC35D4, SLC35F4, SLC38A1, SLC39A10, SLC39A14, SLC3A1, SLC44A1, SLC4A1, SLC4A7, SLC5A10, SLC5A11, SLC6A12, SLC6A6, SLC7A1, SLC7A2, SLC7A6, SLC7A8, SLC7A9, SLC9A2, SLCO2A1, SLCO4C1, SLF2, SLK, SMAD3, SMARCA2, SMARCC1, SMCHD1, SMIM8, SMOC1, SMTNL2, SMYD3, SNCA, SNRK, SNRPN, SNTB2, SNTG1, SNX2, SNX25, SNX29, SNX8, SNX9, SORCS2, SORD, SORT1, SOX6, SP100, SPARCL1, SPATA6, SPATS2, SPIN1, SPOCK2, SPOPL, SPPL2A, SRGAP3, SRPK1, SRPX2, SSH1, ST18, ST3GAL4, ST6GALNAC5, STAC, STAM, STAM2, STAP1, STARD13, STAT4, STEAP1B, STIM2, STK10, STK17A, STK24, STK32A, STN1, STON2, STPG2, STPG4, STRN, STUM, STX5, STXBP3, STXBP5, SULF1, SULF2, SULT1C4, SUSD6, SUZ12, SVEP1, SVOPL, SYAP1, SYNDIG1, SYNE2, SYNJ2, SYNPO2, SYT17, SYTL4, TAF4B, TANGO2, TBC1D16, TBC1D32, TBC1D3D, TBC1D9, TBL1X, TBXAS1, TCF24, TCF25, TCF7L2, TCHP, TCP11L1, TDRD3, TEK, TERF2IP, TET2, TET3, TFAP2A, TFB1M, TFDP1, TFEC, TFRC, TGFBR1, TGFBR2, THEMIS, THOC2, TIAM1, TIMP2, TJP2, TLDC2, TLE1, TLE4, TLK1, TLL1, TM9SF4, TMC1, TMCC3, TMEM131L, TMEM150C, TMEM178A, TMEM184C, TMEM192, TMEM207, TMEM266, TMEM38A, TMEM38B, TMEM45B, TMEM87A, TMOD1, TMOD2, TMOD3, TMTC2, TNFRSF10B, TNNT2, TNPO3, TNRC18, TNS2, TOB1, TOM1L1, TOP1, TPK1, TRA2A, TRAF5, TRAK1, TRAM2, TRAPPC10, TRIM24, TRIM50, TRIM56, TRPC6, TRPM6, TRPM7, TSC22D3, TSHZ1, TSPAN12, TSPAN2, TSPAN8, TSPAN9, TSPEAR, TTC1, TTC14, TTC19, TTC3, TTC7A, TUBGCP2, TULP3, TULP4, TUSC3, TVP23C-CDRT4, TWSG1, TXNRD1, TYRO3, TYW1B, U2SURP, UBAP1, UBAP2, UBE2D2, UBE2R2, UBR3, UHMK1, ULK4, UMODL1, UNC13B, UNC13C, UPF3A, UQCRH, USO1, USP2, USP31, USP37, USP43, USP46, VAT1L, VAV2, VDR, VEGFA, VEPH1, VEZT, VMP1, VPS37B, VRK2, VTI1A, VWA8, WASF2, WASHC3, WASL, WBP1L, WDPCP, WDR13, WDR26, WDR44, WDR45, WDR49, WDSUB1, WIPF2, WIPF3, WT1, WWC1, WWP2, XAF1, XIAP, XKR4, XPA, XRCC5, XRCC6, YWHAQ, ZBTB1, ZBTB35, ZBTB4, ZBTB7C, ZDHHC3, ZDHHC6, ZFP64, ZFYVE16, ZFYVE9, ZGPAT, ZHX2, ZMAT1, ZMPSTE24, ZMYM2, ZMYM4, ZMYND8, ZNF10, ZNF121, ZNF135, ZNF141, ZNF208, ZNF250, ZNF277, ZNF395, ZNF431, ZNF438, ZNF44, ZNF493, ZNF496, ZNF516, ZNF518A, ZNF521, ZNF544, ZNF559, ZNF609, ZNF704, ZNF710, ZNF804A, ZNF83, ZNF846, ZNRF1, ZNRF2, ZYG11A
Column: jci-135-155191-s209.xlsx-data_frame-Ensembl_ID

Paper: PMC12259268 (part 1 of 2)
